Source: Rummagene, which extracts columns of genes from supplementary tables. Genes are given as human symbols even where the study used another organism, and not in the table's order.

Genes (9): PCK1 ADIPOR2 PCK2 PPARA ADIPOQ ADIPOR1 SLC2A4 SLC2A1 RXRB
Column: KADI_10_1978728.nxml--Gene
Caption: LD blocks were performed using SNPstats online software. The analysis results were shown in **Table 9**  Results of haplotype unconditional logistic regression analysis of 9 genes LD block in ADIPO signalling pathwayADIPOQADIPOR1ADIPOR2PPARAPCK1PCK2GLUT1GLUT4RXRB

Paper: PMC8525967
